Gene lists read by software from the paper's tables and supplementary files (Rummagene). Names were converted to human gene symbols, whatever the organism studied; row order is not kept.

Genes (10): AR, AVP, DBH, GRHL3, GRP, MMP12, NPY, TFF2, TH, VIP
Column: ijerph-18-09169.nxml--Antibody_against; ijerph-18-09169.nxml--Parameter
Caption: Vectorlabs, Burlingame, CA, USA and 3.3′-diaminobenzidine (DAB) visualization as described [31,32] with various anti-sera (**Table 1**)  List of antisera used for immunostaining. 5-HT = serotonin (5-hydroxy-tryptamin), AR = androgen receptor, AVP = arginine-vasopressin, Cry = cryptochrome, DBH = dopamine beta-hydroxylase (the guiding enzyme of norepinephrine synthesis), GAD-65/67 = glutamic acid decarboxylase (the guiding enzyme of GABA synthesis), GRP = gastrin-releasing peptide, ME = met-enkephalin, NPY = neuropeptide Y, OR = estrogen receptor, OXY = oxytocin, PER = Period, SOM = somatostatin, SP = substance P, TH = tyrosine hydroxylase (the guiding enzyme of dopamine synthesis), VIP = vasoactive intestinal polypeptideAVPVIPGRPGAD-65/675-HTSPNPYMEOXYSOMARORTHDBHClockPer 1Per 2Cry 2

Paper: PMC8430648
